Source: Rummagene, which extracts columns of genes from supplementary tables. Genes are given as human symbols even where the study used another organism, and not in the table's order.

Genes (2470): CNKSR3 PLEKHA6 TNXB SLC25A4 NID2 TCEA3 TOX2 EEPD1 SHMT1 SEC14L5 CFAP251 CTLA4 CEP55 SPNS2 ZNF717 CSTA RRAGD TMEM253 SPHK1 LRRC20 PXDN ZNF793 CA9 NRG1 SPMIP6 VSIG10L AMZ1 BMPR1B GAS7 IFI6 ELN NCCRP1 TTYH1 FITM1 KHDC1 RAB17 ABCA8 MYO7B ZNF253 LAMP5 FGF9 SESN3 CEACAM5 ACP3 ZNF853 CCDC110 LAMA1 MEIS1 AS3MT HOXA6 MPZL3 SCN3B MEIS3 LILRA6 HJURP PTPN7 TPPP3 HK3 DIO2 TBXA2R SEMA5B MUSTN1 COL16A1 SUOX TXNDC2 GCHFR NEXMIF HIF3A COL5A3 ADAMTS20 PLAU CAPS SCNN1B VWA2 RDH16 PLIN5 PGD ARTN KIF4B CREB3L4 CATSPERZ ORC6 ART5 BEND7 FLRT3 RARB MACROD2 TXLNB OVGP1 IL17D GCNT3 CGAS KRT4 SEMA4F ZG16B STRA6 HADH IL31RA FKBP10 PI15 COTL1 SLC2A10 SYN2 CRACDL SYT17 LNX1 PCDHGA1 CIART CHST15 CCNF CXCR1 SLC6A16 LTC4S FBXO24 LIMCH1 PLCB4 MKI67 RNF152 GRHL1 THSD7B CERCAM FUT6 RHCG FSCN1 GADD45B SYT1 OXGR1 NREP CCNE1 GPC4 ROM1 MFAP4 MARVELD1 NGF AOX1 ADAP2 GJC1 TM4SF19 SYP NEIL1 DLG2 WDR31 HERC5 ITM2A DNAH1 FGF12 MYH2 HOXD11 CYP4X1 ICAM1 ZNF596 CLDN14 PSMC3IP CYP27C1 UBXN10 ALDH3A1 MYO1B PRR15 IP6K3 CPA4 DYNAP PLIN1 PPP1R18 ENPP5 PTPN22 ECHDC3 ADRA1B PRR15L MAML3 HAAO STAT1 RGMA APOC1 CACNA1C PLAUR ACYP2 BOC CIMIP2B CCR8 PIM1 IBSP CYP27B1 RNF208 LRRN4CL BNIPL RYR3 PCSK9 DLGAP1 PENK ADAMTS14 POSTN YEATS2 PRUNE2 NOL4L ALKBH7 ADAD2 CA8 TMEM8B BEND5 AGBL2 KATNAL2 FBXO41 ARSG KREMEN2 IDO1 FAM86B2 EPHX3 ENTREP1 CFTR LY6K SERPINH1 DPF1 CHSY3 PMEPA1 LILRB3 EOMES TAP1 SP110 IMPDH1 TMEM217 CD300LF CAND2 CAPN14 VAV2 MYOM1 ENPP4 LIMD2 CASP5 LPAR3 PPP1R9A COL12A1 C1orf116 HSPB8 SOD3 GPC3 GPRASP1 CDR2L SH3BGR CDH22 UGT1A8 DCLK3 PHYHD1 STRIP2 EEF1A2 EGFL6 LLGL2 COL1A2 ATP1B1 IGFBP3 SOX8 HLA-B GAST KIF21B NBEA IL4I1 TUBB3 HPGD OAS2 TMPRSS11A MYO15B RHOH PDZRN3 MAP2K6 KLF15 ZNF750 SEMA6B USP18 ZNF469 LRRC2 IL18BP CD1C HOXB9 IFI27 TMEM38A AGTRAP ZNF418 CMPK2 SYT2 CTTNBP2 NOS1 GUCY2C SGSM2 C2orf15 FNDC3B ADTRP EXO1 ZNF439 DSG2 ACACB SLC7A5 CLIC4 TRIP10 KPLCE SQLE GCNT2 CNGB3 CD164L2 LDB3 SIGLEC7 CDCA8 DLEU7 ANXA13 HTRA1 SPACA4 ETS1 AURKA GNE UGT1A6 PPEF1 DSC1 LILRB4 UCN2 MITF BUB1 ENTPD7 GPD1L LRP12 RIMKLA KRT15 WSCD2 FADS1 ATP2A1 STK33 EN1 APOD IL24 ULK3 MCEMP1 TIGIT ARRDC4 LIFR MLIP FLT4 SLC5A12 IKBIP MAB21L4 H2BC17 FKBP9 NPDC1 CNTN4 TMEM130 CHIT1 CYP4F12 NTS PNPLA7 RASL11A CENPA XCL1 FOXL1 HOXC5 CALB1 ZNF185 CDCA5 ACTN1 TGFB3 KLHDC7B PKHD1L1 SIRPB1 ALOXE3 ELOVL6 TLE6 DNAH7 HPDL RNASE2 FOXL2NB STK39 CXCL10 FERMT1 STAT4 HIC1 AQP5 ICA1 DLX6 HYKK MYEF2 GOLGA6L1 MMP8 PLA2G2F ATF3 SARM1 NRAP NEK6 KCNK5 MAL MFSD6L GGT5 SPRY2 C1QTNF6 ASXL3 AKAP5 CDO1 THSD4 FAM47E KLHDC7A CYP27A1 GLIS2 CD109 DKK1 STK17A FADS3 SLC44A3 CDON BRCA2 FCER1G MICB DCBLD1 DLX1 ADRB2 ATP13A5 C6orf132 GLI3 BCL2A1 FCGR2A CLIC5 GSTA1 MTUS2 TFEC SORBS1 FGF14 MB RNF180 HOXD9 RAB26 FAM149A PDZD7 TSGA10 CYP21A2 PAQR8 NT5E MFHAS1 C15orf62 PCDHGA9 LOX CCM2 PTX3 KCNF1 LOXL3 QRICH2 CLDN3 NTRK3 GBP5 CCDC144A BMP3 C1orf210 CYP11A1 RALGPS1 SMDT1 CD38 FOXD1 PROC ID4 ZNF354C RND1 NTRK1 MYH10 GNA12 HOXC9 TREM1 SLC16A11 SIRPA PERM1 NTRK2 PTGIS CA3 RAB3B LY6E RMND5B ALKAL2 TRPM6 ATRNL1 CAPN5 LCN10 SPIRE2 TLCD4 THBS2 ENHO RASGRF1 PLAC1 EHF SIGLEC5 NTM PNPLA3 SPESP1 PCP4L1 SLC16A1 INMT SOCS1 CYP2J2 FGFBP2 ACSM5 SLC27A6 MMP2 CA13 SLC4A8 P2RY6 EHD2 PGM5 ZSCAN16 COL3A1 ETV2 GK3 TNFRSF8 AGAP2 TNFRSF9 KLK5 SLC9A3 FMO1 MAGI1 SLC16A3 SLAMF9 LRG1 PYGL PGAM2 E2F1 BGN SLC41A2 CP KLHDC8A STATH TRPV6 KRTAP4-1 KAZN PDE7A PPARGC1A MAOA ANKS1B PLEKHG6 NUCB2 TNNT3 CBY2 SRMS DMBT1 PPP1R1A DHRS11 SPRR3 TMEM200B RSPH1 STEAP4 MARCKSL1 MT1A AKAP6 ABLIM2 MT1X GLB1L2 CSMD2 TNC ZNF132 TERT MGST1 NT5M FCRL3 GLYATL2 ECRG4 KLK12 RAG1 RPS6KL1 PLEKHB1 FOS CELSR3 CSPG4 SYNM UBE2C KCNT2 SFMBT2 HKDC1 IL2RA LAMC2 ATP13A4 PTCH2 TFAP2E IFIT3 EGF GGT6 PIEZO2 GRID2IP TH ACHE RNF183 HRC FOXL2 CRISP3 IGF2BP1 OIT3 CIP2A IRX4 P4HTM VWCE CRISPLD2 UNC13A SULT1A2 DSCAM HRCT1 COL4A5 CDCA3 PRB3 FMNL2 RORC DUSP5 NPY1R CALHM5 ONECUT2 LRRN2 ANK2 HENMT1 GALNT18 NXPH3 CCL11 CLDN4 ITGB2 GATM TGFB1I1 NEBL SUGCT SPATA6L MMRN1 BATF2 TMEM150C ZFP36 KRT78 ADAM19 SLITRK5 SERPINB1 CYP2C19 ADAMTSL2 ENAH MT1G NRP1 ACAN BST2 ZNF385D KIF23 DOCK3 MMP17 ACSS3 PLOD3 CDK5R1 MAPK4 ACOT7 RAI14 MMP13 PGR H2BC5 PKIA HOXB6 FAM86B1 CHRNA6 VEGFD CRTAC1 COL6A2 ATP6V0E2 GPX8 CA11 COXFA4L3 VGLL3 SLC38A3 FOLR3 TCERG1L FAM184A KRT14 DPT SLC44A5 NELL2 SPARCL1 SLCO1B3 EPHX1 NRG2 SACK1E SORT1 STARD4 COL13A1 FHL1 LIPE DACT2 ZSWIM5 SPMIP8 CKAP2 CALU LTF AGFG2 TOX IL11RA OAS3 MYO5B L3MBTL4 FNDC5 TMC8 NAGS FOXS1 PLLP TRAM2 FBXL16 RBM11 GSTT1 ROBO2 CTHRC1 PHKG1 KRT19 IL20RA ALDH2 AMIGO1 DLGAP5 THSD1 HS3ST1 ACSM1 HSD17B6 RAET1E SYT8 ARSI PLD6 PTPN20 CBX2 ZNF334 RBM20 HOXB7 PRH2 MYO7A CAPN13 SCNN1A ADGRF1 CEND1 CACNB1 PCARE ENDOU WNT5B PAX5 TRIM2 DNASE1L3 PHYH AZGP1 SOX11 TMPRSS2 OGN PILRA CCN6 CAB39L LILRB1 MSX2 CTSV SMIM3 PCCA IRF7 EXTL1 NYNRIN PTPRD C2CD4B PTGDS EMP2 ITGB6 PRH1 CDSN SLC7A8 TJP3 RNASE4 EXPH5 TSPOAP1 CTSL RGS4 HOXC4 HOXD1 NLRC5 PIK3CD PDGFRB ITM2C ETNK2 LRP1B LUM GLIPR1L2 TPRG1 BMX TYMP MSC SH2D5 KLHL6 CAMK4 RASGEF1A FGF7 UGT1A7 HMGA2 FAM184B EPHX4 PBX1 SLC2A6 CCL14 PLA2G7 KLB SAMD14 BASP1 KALRN SCNN1D TMEM178A MMP12 PER3 PLAAT1 SFRP1 LAMA4 TRIP13 ZNF486 RIMS4 SLC25A21 TMEM132C CHL1 SHOX2 LAMC1 SLC9A2 MOB3B PBX4 ASPRV1 WNK2 ALDH1L1 RPH3AL TYRO3 MYL11 PCDHGA2 LYLDT1 POU2AF3 CHRNA9 RAB42 RASL11B BICD1 BCAT1 NHERF1 ABL2 NDRG2 FRZB TACSTD2 HSD11B2 EHD3 MMP25 SPEF2 CD276 CD70 TENT5B TMC7 CCT6B PPARG TGFBI CLIC3 PRKN B3GALT5 LPIN1 RSPO1 STX19 KLK11 SALL4 P3H4 SOWAHB AEBP1 ACADSB MYH7B DDIT4L MCAM RASAL1 LCP2 KLHL41 FRMD5 PPP4R4 ADH1C MLPH WNT7B CATSPERG ITGA3 IL11 AGT RFTN1 PRIMA1 SMYD1 SPTBN4 SERHL2 EYA1 RPRM ARSB DDAH1 N4BP3 PLK1 SH3BGRL2 TNIK TENM2 MGST2 FBLIM1 CASP14 CYSRT1 BIRC5 GNLY SLC1A7 IGSF22 CXCL17 SCEL DLEC1 FCGR3A CEBPE RBFOX1 KCNIP2 SPINDOC GRHL3 SSTR5 MMP16 SYTL5 LRIG1 TNIP3 NFIX GIPC2 ADAMDEC1 HOPX MUC20 KRABD2 SLC46A2 TIMP4 P3H1 FGF18 LRRC4C CDH11 LGALS3BP EDA NRXN1 MANEAL ENKUR FNDC11 ICAM5 ANO5 ACY3 ZMYND12 BARX2 TSPAN12 NETO1 AKAP19 IGF2BP2 CXCL13 APOE GDF10 ZIC5 TTYH3 CAPS2 ZNF420 SAMD13 IGFBP7 SLC37A1 TINAGL1 ZNF682 ZFP92 PLEKHA7 GALNT6 PLAAT3 KCNQ4 PAG1 ELOVL3 CCNP RORA RBP4 TRPM2 CHST2 CGB5 PTGR1 EDNRA USB1 MGLL TMIE FN1 GNGT1 SLC27A2 RIMBP3C KCNK15 TEC SLC34A2 BMP2 BLNK RSPH14 GPR68 ACSL6 GSDME FAM107A TREM2 TRPC6 MUC21 SCARF2 TLE2 GFI1 ABHD11 ADCY6 AQP9 RUMY1 SYTL4 BMP8B MTURN EPB41L1 KLF4 GLIPR1 HLA-F HOXD10 CD200R1 PLPP4 ASAP1 NMNAT2 TBX3 DLGAP3 EPB41L3 PCDHGC5 PSTPIP1 SORBS2 DTX3L TICAM2 LILRB2 RIGI MAPT MPV17L TFF3 VIT RFX8 HOXC13 ESRRG CHPT1 CDC42EP3 SCARA3 CXCL5 GMDS TRAPPC6A AURKB SLC1A2 ADGRE1 LGALS1 DDIT4 ACP5 GALNT16 ATP2B2 FST ZNF347 ALDH9A1 TPBG NOX5 ROS1 FOXD2 FHAD1 CCDC9B ID3 GRIN2A ZFP28 COQ8A ZDHHC11 CPEB4 AADAC SOST CMYA5 GALNT10 NTF3 CHRNB2 PYGM ALDH6A1 B4GALNT1 CLEC4E SLC11A1 CMA1 MMP10 CCL7 EGR1 TCAP CHST8 ERBB4 MISP APBA2 KCNAB1 MTMR8 PTK6 ARHGAP11A SLC6A15 PDLIM2 H2AC11 DDX60 RFLNB GDA FJX1 HOXD13 IFI44 ARPC1B PLS1 CPZ WNT7A CHN1 PTHLH CNR1 PLAAT5 GPR176 SAMD12 STC2 ACSM3 ALOX12 COL21A1 FUT3 CETP DHRS3 AIM2 USP2 ADA VSIG2 CLSPN ST6GALNAC1 FGF13 WDR54 KCNJ8 MYH14 FOXF2 ZNF345 BEND6 VIPR2 LILRA5 NEK10 ENPP6 ADCY2 LAMP3 CIDEA SPP1 F2RL3 SLC26A6 TMPRSS11B LDOC1 SP140L LMO7 ISL1 SORCS1 TMEM45B PADI1 PROM1 NKAPL CEMIP2 CXCL9 NFIA HTRA4 PAIP2B RGS20 SEC16B HIP1 RGS9BP KIF18B RAB25 MN1 OXER1 IFNG SLC17A9 PAX1 SLAIN1 COL10A1 UGT8 SLC29A2 CCDC88A EMP3 AKR7A3 H2AC18 FAM167B CASQ2 CDC6 LRP8 GOLGA6L9 PLOD1 KMO UCP3 SLC7A7 SLC6A4 DUSP9 CLDN7 CEP15 ZBTB7C AUNIP C16orf89 TRPV3 FBXO39 ATP6V0A4 APOL1 PTPRH IFIT1 DUOX1 GNA14 BPIFB1 GPRC5C KLHL31 TMT1A ESM1 MAT1A CTSK CBLB IGFBP5 BTNL9 HAVCR2 GGTA1 GLS2 ARHGEF10L SLC4A3 PTN SERPINA1 CILP2 GUCY1A1 PPP1R3C CHCHD10 FSD1 MROH8 ELF3 MX2 CDC25B TMEM61 GRIN3B GPR4 SLC10A5 PITX1 HSF2BP CCL5 ITPR3 C11orf87 SOX10 ZNF285 PGAP4 RGS11 OBSCN TMEM92 TRIM17 ANO1 CRNN SEMA3E CHST9 PLEK2 LMO3 NKX3-2 EMP1 CFAP91 GKAP1 CXCL8 PLP1 ADAMTS6 CYP3A5 COL5A2 IL21R CIPC FBN2 XPR1 EFHC2 SLC25A23 DMRTA1 SEMA7A PHGDH CDYL2 TMEM132A CCSER1 AMIGO2 FOXC2 FMNL3 ARSJ ZNF287 NSUN7 FUT2 FOXP3 DBNDD1 ADAMTS7 ISG15 TGFBR3 NEIL3 THEMIS2 ATP6V1C2 WSCD1 CDK14 PDCD4 WFDC12 GPX3 POF1B TDO2 TNFRSF6B MYL2 ADAM12 SRPK3 CYP4F3 HAS3 PAEP GASK1A SLC6A1 BEX2 NRIP3 PRF1 MUC5B LBH TMOD1 TESC HOXA1 NAT14 LILRA3 TSPAN6 ENO2 PRR4 HOXC11 ZNF582 CAPN3 CES1 SPOCD1 GRAP GTSE1 PKDREJ CSAG3 KDELR3 ACBD7 TMEM40 HMGN5 ZNF433 NUDT8 ABCA5 ZBP1 MAMDC2 NKX2-3 SIGLEC12 PLA2G2A RIMBP3 ASPG CLEC11A TMEM139 CD86 GPRIN1 BEX5 SDCBP2 BMP1 CHAC1 NKX6-1 LTBP1 GPD1 NNAT KLK13 TMEM132B S100A8 MTBP NMU EIF4EBP3 DCSTAMP HEYL ADH7 SLC2A9 ZNF677 CCDC85A GALNT5 HP ZIC2 GPR84 PCDH7 AGRN ALDH1A1 CYP2C18 DBI MT1M BEX4 PDK4 TMEM150B EPHA7 PPL ITGB4 SLC2A1 ACOX2 TMSB4Y TNNC1 FAM89A CYP2C9 KBTBD3 ACP6 THY1 CALHM6 SAMD9L SCN8A KIF20A ILDR1 NAV1 FRY CLEC10A FAM81A S100A14 SHF OCIAD2 CLEC12A KRT31 GUCY1A2 TNFSF4 TBX6 SDS COL2A1 NRTN PGCKA1 E2F7 RSAD2 FLT1 PDLIM7 APCDD1L PKNOX2 BSPRY TACR1 PCDH20 DNMT3B F2R HSPG2 GALNT17 SULF1 CD1E MATN4 SIRPB2 ROR2 SIRPG IQCN HPN TRPC4 NID1 C8orf34 SPRY4 SMARCD3 IL1R2 TNFRSF11A MSRA MMP11 LMO4 ITPKC FKBP14 NCOA7 MATN3 HTR2B PRNP MAP1LC3C EPHB2 PCDHGB1 AFAP1L2 CYSLTR2 PCDHGB7 CRAT BICDL2 FAM3D SLC6A17 WFDC2 XAF1 KYNU EVA1A CES3 DUSP1 GPR19 RAC2 MYH6 TONSL CFAP61 PDE1A STMN2 ADGRB3 ADHFE1 GAS2 SCML2 KLF7 PROCR IKZF2 TPCN1 GABRB2 ABCA12 MICU3 GBP6 ELF5 MYLK3 ADAMTS12 NR4A2 SMTNL2 HOXA10 IFI44L CHDH SLC20A1 PNPLA1 ITGAX FOXO4 LMO2 APBB2 LBX2 HTR7 KSR1 EPHA10 MYOZ1 TTC39A SLC15A3 DIPK1A OSM ZBTB16 CDH3 ELF4 ADARB1 LRRC15 PPBP HS3ST6 PRSS23 PALM NR4A1 PTK7 PAX9 ZDHHC15 SPOCK3 FEZ1 TMEM74 MYO1G RHEBL1 SCNN1G LHX1 NPR3 CHAD DNAAF11 UGT1A9 CTSZ CDNF C5AR1 TMEM100 DOCK11 COL22A1 MXRA5 DHRS2 AVPR1A GDPD2 ADAMTS8 PCDH12 SLC25A25 GPR161 AR IL12A PCDHB9 SDK2 GPM6A TRIM46 AKNAD1 DAPL1 P4HA1 FAIM2 ALDH3A2 DEFB1 HAS2 SOX5 ZNF471 NOX4 DRC12 ZNF568 ITGA5 INHBA LAPTM5 RNASE10 TEDC2 MAOB TBX18 ASPN GPRIN2 FAM3B MAP6 CXCR2 SASH1 CKMT2 GOLGA6L6 LIMK1 H3C10 ASPHD2 CAMSAP3 CD80 LMO1 PRG4 CDX1 ITGA4 CPA6 DLX2 LRRTM2 SPATA6 TOR4A CDH20 MUC15 NKD1 ZNF662 GRIN2D IL22RA2 GLIS1 DEGS2 HNMT CEACAM7 LHX2 CMTM3 COBL KCNJ11 C9orf152 CNGB1 RAB9B LHFPL2 ACADM GPR153 ANKRD2 FSTL3 ADH1B LRRC3 CLCN1 OCLN SPNS3 RAB11FIP1 KCNE4 CSRNP1 S100A1 SLC16A7 ZNF829 ZCWPW2 LAG3 SLC5A1 ABO HASPIN LAIR2 IFI35 GPR158 KIR2DL4 RBP1 SUCNR1 LRRC8C TNNC2 OCA2 CSGALNACT2 FOXA1 GCAT CXorf49B CEACAM6 COX6A2 LAMB3 MPPED2 IFI30 ARHGEF26 EGFL8 COLGALT2 CH25H PTPRN ZNF665 ZNF737 LDHD ZC2HC1C CD7 FXYD5 IL33 SLCO4C1 TST CA2 COL1A1 TF RAB31 MFAP2 CCL2 MSN GSTM5 PLVAP SULF2 BHMT2 AMOT SYT15 SVOPL KLF8 EVPL ZNF608 SP140 PLIN4 SNAI2 KIF14 IL34 CNTFR FADS6 PCDHGB6 B2M FHIT MSMB MYO3A APOBEC2 CAMK2N2 MACROD1 STON2 DCBLD2 ST6GALNAC5 WDHD1 WARS1 IGFL3 CACNA1D SPATA18 DRD2 HTRA3 FAXDC2 GTF2IRD2 VWA5A CLU MCTP1 ALDH1A3 NETO2 ZNF281 HLA-G DOK3 HSPB2 FOXM1 KBTBD12 MYOM2 ARFGEF3 CDH26 KLHL5 CAMK1G LRRN4 H2AC8 MNS1 ZNF879 SH2B3 TNNI2 NICOL1 COL27A1 ZSCAN18 NAALADL2 HOXA11 GDF5 CDC20 ICOS POGLUT2 TMC4 TMEM156 GRIA3 ACADVL BCKDHB TDRD1 ZNF681 ASAP3 MX1 SYNPO2 ABLIM3 DNAH17 RNF212 PEG3 MELK EMILIN1 B3GNT4 FAM110D SULT1B1 IER5L MET SERP2 PI16 CAPN6 SYNGR1 PDGFA GUCY1B1 SCRN1 LPCAT1 HSPB7 CBLN1 LYPD1 CAVIN2 FXYD1 ATP6V0D2 ME3 EIF5A2 EFCAB6 SMPX KIF26B TNFSF11 FRAS1 MCM2 RORB IYD FA2H CLMB ZNF425 MACC1 CACNA2D2 MYBPC1 SBSPON COL5A1 TRDN ANTXR2 SLC6A12 KRT32 MPZ CBX7 ZDHHC21 ARB2A ENPEP HLA-C WNT2 CEL ACADL PRELP TREML2 FAAH2 KHDRBS3 NOVA1 C1QL1 COL6A3 SCARA5 DEPDC1B CEACAM1 WIPF1 TNFAIP6 PLXNA1 ZNF114 TM7SF2 GIPC3 FZD2 PLAC9 CASQ1 COL7A1 PCDH19 ZFP3 CGREF1 TTBK1 CYSLTR1 DDAH2 EXOC3L2 RTP4 APP MYH11 USP44 CTSC ULBP2 TMC5 AMPD1 CD24 SLC2A4 HOXC8 UGT1A10 MMP3 MGP ALPK3 ECHDC2 SLC11A2 POU2F2 CLCA4 CNGA1 ATP8B3 TBKBP1 FLRT2 MC1R UPK3B PPIL6 TSHZ3 COL4A1 IFIH1 CACNG6 FAM221A GPT2 ANKLE1 RBBP8NL ANGPTL1 ERICH5 RERG HTR1D GZMB CKMT1B ABCA3 CEP290 DISP2 TNFRSF12A C1QTNF3 ENPP3 CLDN11 S100A16 ZNF711 CX3CR1 MRAP2 PARP14 VCAN CLGN TECTA PDE6A PDE11A MYADML2 SLFN11 CLDN10 APLN HOXC10 UHRF1 EMX1 HAP1 PTPN5 RIPPLY3 KLF9 KEL SLC28A3 ANXA9 GDPD3 FIBCD1 GREM1 CLDN8 OLFML2B ZBTB32 SGSM1 NFE2 STC1 CES2 GTSF1 ARK2C SHANK1 COL11A1 BCAS1 CPXM2 FYB1 P4HA2 PDE3A ANXA1 ANKRD6 IL12RB1 LIPH IGF2BP3 NLRP10 CAVIN3 EVA1C ITGA1 RHEX PPP1R1B MYO5A RND2 LINGO1 SH2D2A RSPO3 TMEM35A ATP1A2 GCOM1 LCN2 PTPRG HFE LVRN PARM1 MPP7 PARP12 TBX2 CAPNS2 STX2 SNX31 CCL23 VSIG1 ARHGEF39 SCIN GABRP LMOD1 ADRA2B PDE9A CFD LARGE2 GFPT2 TMEM220 FN3K MTFR2 SEMA3C LOXL2 TRNP1 PAMR1 AXL SVIP TSPAN10 FYN SNCA PRRT3 KIF1A SLC14A1 COLGALT1 TP53INP2 FNDC1 STAC2 PARD6A KRT9 EPPK1 TMED7-TICAM2 TCHHL1 GRIK2 FAP FMO2 PDIA5 FAM174B TM6SF2 C12orf75 MYOT PDPN SHROOM3 SLC24A2 CLVS1 ADARB2 PRR11 VWDE MUC4 DZIP1 INA SLC38A5 TMSB10 MYBL2 ZNF429 DTNA C2 CSF2 CDH13 KIF2C MTHFD1L FCGBP CIMAP3 RXRG SELENBP1 MMP1 CCNJL PLXND1 SIM2 SLA PXDNL TMEM263 DTL PARD3B NWD1 SPTBN5 BNC1 IL1A RBM47 MMP27 GJA1 PRSS3 RCN3 CRB2 CLYBL LAMB4 PCLO TPPP CSMD1 HSPB6 KRT23 SLC16A9 DIRAS1 TMEM158 TPX2 KIF3C SLC16A14 SYDE2 CREG2 CIBAR1 MLXIPL KANK4 PODNL1 ALDH1A2 ABCC2 AK7 PLXNC1 RAB32 ENO3 MAGIX MYRIP FAT1 EDAR SACK1A PCDHA4 NDE1 ADAMTSL3 FGD6 MPC1 PDE4C IFIT2 COL24A1 GAMT CD207 DOP1B PCSK1 SCG5 SAMSN1 ZNF470 SGPP1 LETM2 DES SLC60A1 PCDH17 TGM3 CRYM MICAL2 CDHR3 PADI2 NCMAP COL17A1 SETMAR GNAZ ZNF135 ROR1 EPHX2 RASEF CPEB1 EPSTI1 KY SLC47A1 TMEM26 CPT1B EN2 FADS2 MESP1 IL1B CHRDL1 KIT PIK3C2G IGF1 TCP10L PDZD4 NPNT CRYL1 CLDN23 FOSB HHIPL1 DUSP26 FNDC4 CEACAM19 INSYN1 AADACL2 GPR39 PRSS27 PYGO1 F2RL2 C11orf52 ST8SIA2 ZNF540 VEGFC TRPA1 LTBP2 TWIST1 ADGRG2 ZNF626 MMD LRFN4 TLR5 ST3GAL2 PIMREG KIRREL1 CILP NCF2 CRYAB OASL TMEFF1 RASSF9 APOC2 TMEM125 PHLDB2 ANO8 FPR2 SERPINE1 DCLK1 FABP3 TTC9 SGIP1 HELZ2 FCHO1 SYNE4 RIPOR3 EME1 ALDH1L2 POLR2J3 COL4A6 TUBA8 GPT ABAT LUZP2 MYL5 CPEB3 PTGFRN TRPV2 LGR6 C6orf141 NEU4 SCD5 SLC9A4 DIRAS3 RBM24 GAD1 YBX2 P4HA3 NR2E1 HAGHL SCN4A NOXA1 HLA-A NR3C2 SLC16A6 KRT17 TSHZ2 GBP1 SLC7A4 CYP4B1 CMKLR1 MAP1LC3A KRT7 AIF1L ZNF862 NRXN3 ST8SIA6 KIAA1549L SERPINB11 TRMT9B DLX5 TLR6 F10 MIA SH2D4A LONRF2 ANKRD37 GJB7 H2BC12 ANKRD35 UBL3 SLAMF7 ZNF415 AJAP1 PKDCC SNX10 PPP1R12B TMEM52 MYO10 CHPF ZMAT1 IGFL2 SLC25A34 ADGRD1 KCNK3 PKMYT1 SHISAL1 GFRA1 USP54 NAV3 ZNF844 TRIM55 SPTSSB PRELID3A EXT1 PRKAA2 SHOC1 CACNB4 RHBG LRRK2 TSPYL5 TCEAL2 CAMK2B DNAH6 LSMEM1 NXPH4 ADPRHL1 CKAP2L RAI2 SLC4A4 GTF2A1L HAPLN1 C2orf72 HOMER3 FAM171A1 COL4A2 SLC13A4 SLC6A11 ZDHHC2 TGM5 ADAMTS15 ZNF667 LURAP1 EPS8L1 DDX60L RUNX3 DEPDC1 COL8A1 LMX1B NEFL ABI3BP BMP8A LAMB1 GNB5 GREM2 FGF5 SERPINA5 PXN SDK1 CYP2E1 SPINK5 IL36A TWIST2 KAT2B TPO MYO5C FREM1 OSR1 ZNF880 OLFML2A SNCB SOAT1 EFHB CLEC7A C1QTNF7 TNS1 CALD1 TSPAN8 EGFLAM RASA3 CLCN4 ST8SIA5 SUSD4 PSCA FGFBP3 COL26A1 PDCD1LG2 EYA2 PLN TRIM36 SERPINA9 ETFDH SNED1 PRR16 BAMBI GTF2IRD2B SGCA CDK6 MTARC1 KRT13 RIC3 TMEM71 GDF6 B3GNT6 STX1A MANSC1 FOXP2 CD248 PLEKHN1 CRYBG2 BTC MECOM OR51E1 PGF EIF2AK2 RNF125 LHX5 CARD11 KIF4A APBB1 GULP1 CLEC3B ADCY5 UBE2L6 CDH6 MCF2L ARHGAP20 ST3GAL1 SLAMF8 TMEM229B AMY2B CNTN1 XK CPXM1 RNF150 PROS1 EPHB6 LAMA3 SGCG PCED1B MAP7D2 MYB TNFSF13B CCN4 SIGLEC14 PODXL2 DLL4 RBP7 MROH7 XPNPEP2 NOSTRIN GLRB DEPTOR GBX2 KHDC1L TSBP1 STXBP6 ZFP2 GPIHBP1 ARNT2 PLPPR4 PSMB9 PLEKHG4B COL6A1 PPM1L GLUL FPR3 CGN HOXC6 PRLR H3C8 ANGPTL7 FLNA RNF207 CAV1 CHADL CDC45 SLC7A2 PCOLCE2 TMEM204 ATOH8 CYP26B1 GALNT12 SBK1 SLITRK4 TGFB1 IGSF10 C7 SYBU CHST7 NBEAL2 LGI3 HLF IRX6 EPB41L4A CDKN3 ADGRB2 MMP9 SCGB3A1 RUMY4 TEX101 MINDY1 GNAL GPR141 MSR1 MMP14 HOXA13 AFAP1L1 FBXL2 HECW1 SLC1A1 OLR1 KIF18A HMMR PNMT SMTN GABRB3 HUNK CDH19 ST6GAL2 SFXN3 PHYHIP ACKR1 SHCBP1 DAGLA DOC2B FCER1A MUC12 P3H2 KLHDC9 BCL2L15 HOGA1 CLMP CGNL1 BDH2 ADGRE2 TNFRSF4 LONRF1 GRAMD1C CHST11 ZNF697 ZAN SERTAD4 SATB2 ZNF43 WNK4 ZPLD1 IGSF6 PRICKLE4 C18orf54 AQP7 CLIC6 IL7R SPARC HOXD8 TMEM106A ACVR1C CFAP70 ITGA6 NDNF ADAMTS2 MEFV ITGA11 SMAGP D2HGDH PCDH1 COX7A1 SAMD5 ALOX15 ANGPT2 ADAM8 GNG7 CXCL11 CCDC102B IRS1 SCN2B RGN SLC26A2 MYH7
Column: srep24927-s2.xls-tp53-wild_HPV-_vs_normal-gene_symbol
Caption: Supplementary Table S1

Paper: PMC4842993 (part 1 of 3)
